Source: Rummagene, which extracts columns of genes from supplementary tables. Genes are given as human symbols even where the study used another organism, and not in the table's order.

Genes (19): ATM, DRD2, EGFR, FNTA, HDAC6, HMGCR, HSP90AA1, IGF1R, JAK2, MCL1, MDM2, NAMPT, PLK1, TERT, TOP1, TOP2A, TP53, WEE1, XPO1
Column: 42003_2024_6865_MOESM4_ESM.xlsx-Supp_Data_10_-_Sup-Fig6b-k-protein_target; 42003_2024_6865_MOESM4_ESM.xlsx-Supp_Data_11_-_Fig5a_d-protein_target; 42003_2024_6865_MOESM4_ESM.xlsx-Supp_Data_11_-_Fig5c-protein_target; 42003_2024_6865_MOESM4_ESM.xlsx-Supp_Data_13_-_Fig6a-protein_target

Genes (27): ABL1, ATM, BCL2, DRD2, EGFR, EHMT2, EIF4E, ERBB2, FLT1, FNTA, HDAC6, HMGCR, HSP90AA1, IGF1R, JAK2, MCL1, MDM2, NAMPT, PDGFRB, PLK1, PSMB5, TERT, TOP1, TOP2A, TP53, WEE1, XPO1
Column: 42003_2024_6865_MOESM4_ESM.xlsx-Supp_Data_11_-_Fig5c-target

Genes (5): B3GNT2, LRP8, PPIA, SCD, SLC27A5
Column: 42003_2024_6865_MOESM4_ESM.xlsx-Supp_Data_13_-_Fig6e-Genes

Paper: PMC11402971
